Paper: PMC9886283 (part 2 of 238)
Gene lists read by software from the paper's tables and supplementary files (Rummagene). Names were converted to human gene symbols, whatever the organism studied; row order is not kept.

Column: Table1.XLSX-target_module_up_symbol-Unnamed_84
Caption: Click here for additional data file
Genes (2487): A4GALT AADAC AAK1 AARS1 ABCA7 ABCC10 ABCD1 ABCE1 ABCG4 ABHD11 ABHD14A ABHD6 ABI1 ACAA1 ACAA2 ACADS ACADVL ACAN ACBD3 ACOT11 ACOT7 ACOT8 ACOX2 ACP6 ACSL1 ACTB ACTC1 ACTL6A ACTR8 ACVRL1 ADA2 ADAM10 ADAM11 ADAM30 ADAMTSL2 ADAMTSL3 ADAP1 ADAP2 ADAT1 ADCY1 ADCY3 ADD2 ADGRA2 ADGRB1 ADGRB2 ADGRB3 ADGRG1 ADIPOR1 ADM2 ADNP ADORA1 ADRA2A AEN AFDN AFF1 AFG3L2 AFTPH AGAP2 AGFG2 AGK AGL AGO2 AGR2 AIDA AIMP1 AIRIM AK1 AKAP1 AKAP17A AKAP3 AKAP6 AKAP7 AKAP9 AKR1A1 AKR1C1 AKR1C2 AKT3 ALAS1 ALDH18A1 ALDOC ALG5 ALG6 ALOX12 ALOX5AP ALS2CL AMBRA1 AMDHD2 AMFR AMOTL2 AMPD1 ANAPC1 ANAPC15 ANAPC5 ANGPTL2 ANKFY1 ANKH ANKRD12 ANKRD36 ANKRD46 ANKRD6 ANO1 ANO3 ANP32B ANP32E ANTXR1 ANXA1 ANXA3 ANXA5 ANXA7 AP2B1 AP3D1 AP3M2 AP5M1 AP5Z1 APBA2 APBB3 APOBEC2 APOBR APOE APOL2 APPBP2 AQP1 AQP4 ARAP1 ARF4 ARF5 ARGLU1 ARHGAP1 ARHGAP19 ARHGAP24 ARHGAP25 ARHGAP26 ARHGAP5 ARHGEF11 ARHGEF15 ARHGEF2 ARID1A ARID5B ARL4C ARL4D ARL6IP4 ARL8B ARMC8 ARMC9 ARMCX3 ARPC5L ARSA ARSD ART3 ART4 ASAP1 ASB1 ASB6 ASCC1 ASCC3 ASIC2 ASIC3 ATAD2 ATAD5 ATF1 ATF3 ATG2A ATG9A ATP10A ATP11B ATP13A1 ATP13A2 ATP2A3 ATP2B3 ATP5F1A ATP5F1B ATP5F1C ATP5MC1 ATP5MC2 ATP5PO ATP6AP1 ATP6AP2 ATP6V0E1 ATP6V0E2 ATP6V1C1 ATP6V1E1 ATP6V1F ATP7A ATR ATRAID ATRNL1 ATXN10 AUH AVPI1 AVPR1A AXIN1 B3GNT3 B4GALT1 B4GALT3 B4GALT7 B4GAT1 BACE1 BACH1 BAG6 BANF1 BATF3 BAZ2B BBIP1 BBS4 BBX BCAN BCL2L10 BCL3 BCL7A BCLAF1 BCORL1 BCR BECN1 BEGAIN BEND5 BEX4 BHLHE40 BHMT2 BICC1 BIK BIRC5 BLVRA BLZF1 BMP2 BMPR2 BNC1 BNIP3 BNIP3L BPTF BRCA1 BRD1 BRD2 BRD3OS BRD4 BRINP1 BRMS1 BRPF1 BRWD1 BSDC1 BSN BTBD1 BTG3 BTRC BUB3 BUD23 BUD31 BZW1 C10orf88 C10orf95 C1D C1GALT1C1 C1S C1orf174 C2CD2 C2CD2L C2CD3 C2orf68 C2orf72 C5 C5AR1 C6 C6orf47 C8orf33 CA12 CA6 CAB39 CAB39L CACNA1A CACNA1C CACNA1H CACNB4 CACNG2 CACNG3 CACYBP CAD CADM3 CALB2 CALCOCO1 CALM3 CALY CAMK1D CAMK1G CAMK2A CAMK2N1 CAMKV CAMTA2 CAND1 CAP2 CAPN1 CAPN11 CAPN5 CAPNS1 CAPZB CARD14 CARTPT CASK CASP1 CASP10 CASP2 CASP3 CASS4 CBFA2T2 CBL CBLB CBLN1 CBX3 CBX6 CBX8 CCDC121 CCDC177 CCDC57 CCDC69 CCDC88C CCDC93 CCK CCKBR CCL11 CCL2 CCL4 CCNA1 CCNA2 CCND1 CCND3 CCNF CCNG1 CCNG2 CCNH CCNT2 CCP110 CCR4 CCRL2 CCT7 CCT8 CD27 CD300C CD4 CD52 CD58 CD59 CD86 CD9 CDADC1 CDC123 CDC37 CDC42 CDC42EP3 CDC5L CDCA3 CDCA4 CDH13 CDH2 CDH20 CDH5 CDIP1 CDK5R2 CDK6 CDKL3 CDKN1A CDKN1B CDKN2B CDON CDV3 CEBPD CEBPG CELF1 CENPE CENPF CENPQ CEP104 CEP131 CEP15 CEP152 CEP192 CEP295 CEP350 CEP55 CES1 CFAP44 CFAP46 CFB CFP CHCHD7 CHD5 CHEK1 CHFR CHGB CHKB CHL1 CHML CHMP6 CHMP7 CHN1 CHN2 CHPT1 CHUK CIAO2B CIRBP CIRSR CISD1 CKAP2 CKAP5 CKLF CKS2 CLBA1 CLCN5 CLDN7 CLGN CLIC2 CLINT1 CLIP3 CLN8 CLPB CLPTM1 CLPX CNGA1 CNKSR2 CNN1 CNNM1 CNNM2 CNNM4 CNOT7 CNR1 CNTN2 COA1 COL13A1 COL15A1 COL4A6 COL5A3 COL8A2 COL9A1 COMMD4 COPS3 COPS5 COPS6 COPS7B COPS8 COQ8A CORT COX11 COX17 COX6B1 CPE CPLX2 CPNE6 CPSF4 CPSF6 CR2 CRB1 CRBN CRCP CREB5 CREBL2 CRELD1 CRELD2 CRHBP CRIP1 CRIPT CRISPLD2 CRK CRY2 CRYL1 CS CSE1L CSF3 CSGALNACT2 CSK CSNK1G1 CSNK1G3 CSPP1 CSRNP3 CST3 CSTB CSTF2T CSTPP1 CTLA4 CTNNAL1 CTNND2 CTPS1 CTSS CUL2 CUL4B CUL7 CUX2 CWC25 CXCL12 CXCL3 CXCL5 CXCL8 CYB561 CYBB CYBC1 CYFIP2 CYP20A1 CYP2D6 CYP39A1 CYP7B1 CYRIA CYTH2 CYTH4 CYTIP CZIB DAG1 DAPK1 DARS2 DAXX DBP DBR1 DCAF17 DCBLD2 DCK DCLK1 DCLK2 DCP1A DCPS DCTN5 DCTN6 DCXR DDA1 DDB2 DDIT4 DDX24 DDX5 DDX54 DDX56 DDX6 DECR1 DELE1 DENR DEPTOR DESI1 DEXI DFFA DGCR8 DGKA DHDDS DHX15 DHX40 DHX58 DHX8 DIDO1 DIP2A DIS3 DKK1 DKK3 DLAT DLEC1 DLGAP1 DMPK DMTF1 DMXL2 DNAAF1 DNAH6 DNAI4 DNAJC10 DNAJC12 DNAJC15 DNAJC16 DNAJC17 DNAJC28 DNAJC3 DNAJC6 DNAJC8 DNASE1L1 DNM2 DNMBP DNMT3A DOCK1 DOCK3 DOCK4 DOCK5 DOK5 DONSON DPF2 DPH2 DPM1 DPM3 DPP4 DPP8 DPYD DR1 DRAM1 DRG2 DRICH1 DSC2 DSG2 DSG3 DSN1 DUS1L DUSP11 DUSP3 DUT DYNC1H1 DYNC1LI1 DYRK1B DYRK3 DZIP3 E2F2 E2F3 E2F4 E4F1 EBP ECH1 ECI2 ECM1 ECM2 ECPAS ECT2 EDAR EDC3 EDC4 EDEM2 EEF1A1 EEF1AKMT3 EFCAB11 EFHD2 EFNA1 EFNB3 EFR3A EGLN3 EGR1 EGR3 EIF1 EIF1B EIF2B1 EIF2B3 EIF2B5 EIF3J EIF4A1 EIF4A3 EIF4B EIF4EBP1 EIF5A2 EIPR1 ELAVL3 ELMO2 ELMO3 ELOC EMC6 EML3 EMP3 ENDOD1 ENTPD7 ENTREP1 EOGT EPB41L4A EPB41L5 EPHX1 EPN3 ERAP2 ERBB2 ERCC3 ERCC5 ERF ERG28 ERLIN1 ERLIN2 ERMAP ERO1A ERO1B ESD ESR1 ESRP1 ETFB ETFDH ETS2 ETV3 ETV4 ETV5 ETV7 EVC EVL EXOC3 EXOSC9 EYA3 F10 F2RL1 FAAH FADD FADS3 FAIM2 FAM111A FAM114A1 FAM162A FAM20B FAM216A FAM32A FAM3C FANCA FARSA FAS FBN1 FBXL14 FBXL6 FBXO2 FBXO21 FBXO34 FCN3 FCRL2 FEM1B FEM1C FEN1 FERRY3 FEZF2 FFAR3 FGD2 FGD6 FGF13 FGF5 FGF7 FGFR2 FGFR3 FGL2 FH FHIP2B FHL1 FHL2 FHOD1 FHOD3 FIBP FIRRM FKBP14 FKBP15 FKBPL FKRP FLII FLNB FLT1 FLT4 FMO5 FN3KRP FOSL1 FOXA2 FOXE1 FOXF2 FOXG1 FOXJ2 FOXJ3 FOXK2 FOXO4 FRAT1 FRG1 FRMPD4 FRS2 FRS3 FSTL3 FUBP1 FUBP3 FUS FUT1 FUT8 FXN FXYD1 FYCO1 FZD1 FZD7 G3BP2 GAA GAB1 GABARAPL1 GABARAPL2 GABBR1 GABBR2 GABRA1 GABRA3 GABRA4 GABRB1 GABRD GAD2 GADD45B GALNT10 GALNT11 GALNT6 GALT GAR1 GARRE1 GAS2L1 GASK1B GATA2 GATB GBX2 GCKR GCN1 GCNT3 GDAP1 GDAP2 GDI2 GDPD2 GDPD3 GDPD5 GEMIN4 GET1 GFOD1 GFUS GGNBP2 GHITM GIT2 GJC2 GK GLIPR1 GLRX5 GLS2 GLT8D1 GLT8D2 GMCL1 GMDS GMFG GNA11 GNA14 GNA15 GNAI1 GNAI3 GNAO1 GNB5 GNE GNG13 GNPDA1 GNS GOLGA4 GOLM1 GOLT1B GORASP2 GOSR2 GOT2 GPAA1 GPATCH2L GPATCH8 GPC1 GPD1L GPER1 GPI GPLD1 GPM6A GPN1 GPR132 GPR135 GPR137 GPR137B GPR157 GPR161 GPR183 GPR37L1 GPR63 GPR87 GPRASP1 GPRASP3 GPRC5A GPSM3 GPX1 GRB2 GRIK1 GRIK4 GRINA GRK2 GRK4 GRM5 GRSF1 GRTP1 GSDMB GSK3A GSN GSPT1 GSPT2 GSS GSTA3 GSTM5 GSTZ1 GTF2E1 GTPBP2 GTPBP4 GTSE1 GUCY1A1 GUCY1B1 GYS2 GZMM H1-2 H1-3 H2AC18 H6PD HADH HAPLN1 HARS1 HAX1 HCCS HCFC1R1 HCFC2 HCN2 HDAC2 HDAC5 HDAC7 HDHD3 HDHD5 HEATR3 HEBP2 HIF3A HIGD2A HILPDA HIPK2 HIVEP1 HJURP HK1 HLA-DMA HLA-DMB HLA-DRA HMCES HMG20A HMGB3 HMGN2 HMOX1 HNRNPA2B1 HNRNPC HNRNPD HNRNPF HNRNPH3 HNRNPL HNRNPM HNRNPR HNRNPU HNRNPUL1 HOMER3 HOXA3 HOXA6 HOXB7 HOXC10 HOXC6 HP HPD HPS1 HPS5 HPSE HPSE2 HRH3 HS3ST1 HS3ST2 HS6ST1 HSBP1 HSD11B2 HSD17B4 HSD17B6 HSF2 HSP90AA1 HSP90AB1 HSPA1A HSPA4 HSPB3 HSPE1 HTATSF1 HTN3 HTR1E HTRA1 IARS1 IBTK ICAM1 ICAM3 ICAM5 ICMT ICOSLG ID1 ID2 IDE IDH2 IDI1 IER5 IFFO1 IFI27 IFI35 IFI6 IFIH1 IFNAR1 IFNGR2 IFRD2 IFT140 IFT25 IFT27 IFT38 IFT52 IFT74 IGF2R IGFBP6 IKZF1 IKZF2 IKZF3 IL10RB IL12RB2 IL1B IL1R2 IL20RA IL21R IL27RA IL4R ILKAP IMPA1 IMPDH1 IMPDH2 INAVA INF2 ING2 INPP5E INPPL1 INSIG2 INTS1 INTS9 IPPK IQCE IQGAP1 IQSEC2 IQSEC3 IRAG2 IREB2 IRF2 IRX4 ISG20 ITCH ITGA10 ITGA2 ITGA8 ITGAV ITGB1BP2 ITGB3 ITGB7 ITIH3 ITPA ITPKC JAKMIP2 JCAD JMJD4 JMJD6 JPH2 JPT1 JTB KALRN KANK2 KANSL1L KAT2B KATNB1 KATNBL1 KATNIP KCNA1 KCNAB1 KCNAB2 KCNC1 KCNC4 KCND1 KCND3 KCNH6 KCNJ6 KCNJ9 KCNK10 KCNK12 KCNMA1 KCNMB4 KCNN1 KCNQ2 KCTD12 KCTD15 KCTD2 KCTD5 KDM3B KDM4C KDM5A KHDRBS1 KHDRBS2 KHDRBS3 KHSRP KIAA0232 KIAA0319 KIF11 KIF16B KIF23 KIF2A KIF3B KIF3C KIF5B KITLG KLF10 KLF2 KLF5 KLF9 KLHL18 KLHL21 KLHL22 KLHL24 KLHL29 KLHL3 KLHL4 KLHL9 KLKB1 KLRG1 KMO KNL1 KNTC1 KPNA3 KPNB1 KRT10 KRT14 KRT16 KRT37 KRT5 KRT7 KRT75 KYNU L1CAM LACTB2 LAMA3 LAMA5 LAMB1 LAMC1 LAMC2 LAMC3 LAMP1 LAMTOR3 LAPTM4B LARP4 LARP6 LARS2 LASP1 LATS1 LBH LDB1 LDB3 LEPR LFNG LGALS8 LHPP LIF LIG1 LILRA3 LILRB5 LIMK2 LIN37 LIPA LIPG LMBR1L LMCD1 LMO2 LMOD1 LPAR2 LPAR6 LPIN2 LPL LPXN LRFN3 LRIG1 LRIG2 LRP1 LRP12 LRP2BP LRP3 LRPPRC LRRC1 LRRC32 LRRC47 LRRC8D LRRC8E LRRK1 LSM1 LSM14A LSM2 LSM3 LSM4 LSM6 LSM7 LSM8 LTBP2 LTBP3 LTF LXN LY75 LY96 LYPD3 LYPLA2 LYRM2 LYRM4 LYST LYVE1 LYZ M6PR MACROH2A2 MAD1L1 MAD2L1 MADCAM1 MAFG MAGI2 MAK MAK16 MAMLD1 MAN2A2 MAN2B1 MAN2B2 MAN2C1 MAOB MAP1A MAP2K2 MAP2K3 MAP3K10 MAP3K6 MAP3K7CL MAP3K8 MAP4K4 MAP7D1 MAPK10 MAPK11 MAPK6 MAPK7 MAPK8IP1 MAPK8IP2 MAPKBP1 MAPRE2 MAPRE3 MARCO MARK1 MARK2 MARK4 MAST4 MATN2 MBD1 MBTD1 MCF2L MCFD2 MCM4 MCOLN1 MCPH1 MCTP1 MCTS1 MCUR1 MDC1 MDFIC ME1 ME2 MEA1 MEAF6 MECR MED12 MED22 MED24 MED25 MED28 MED6 MEIS2 MELK MEPCE MET METRN METTL13 METTL16 METTL8 MEX3D MFF MGAT3 MICALL1 MID2 MIER2 MIIP MINAR1 MIOS MIS18A MITF MKNK1 MKNK2 MKRN2 MLANA MLH1 MLLT11 MLXIP MMP12 MMP2 MMP27 MMP28 MMP3 MMRN2 MN1 MNDA MOB1A MOB3B MOCS1 MOGS MOK MON2 MORC2 MOSPD1 MOSPD2 MOXD1 MPC2 MPDZ MPHOSPH9 MPPED1 MPV17 MRFAP1L1 MRM2 MRNIP MROH7 MRPL23 MRPL3 MRPL40 MRPL42 MRPL57 MRPS10 MRPS11 MRPS14 MRPS16 MRPS2 MRPS30 MRPS33 MRPS35 MRPS7 MS4A4A MSH2 MSMO1 MSR1 MSRB2 MST1 MT3 MTAP MTFR1 MTHFD1 MTHFD2 MTHFD2L MTMR11 MTNAP1 MTO1 MTRF1 MYBBP1A MYCBP2 MYCT1 MYL6 MYL6B MYO15B MYO16 MYO1B MYOM1 MYOZ3 MZB1 MZF1 N4BP3 NAA50 NAALADL1 NACC2 NADSYN1 NALF2 NASP NAT10 NAV3 NBEA NCAPD2 NCAPG NCDN NCF2 NCOA3 NCOR2 NCR3 NCS1 NDNF NDRG3 NDST3 NDUFB3 NDUFB8 NDUFC1 NDUFS1 NDUFS3 NDUFV1 NDUFV2 NEB NECAP2 NECTIN1 NEDD4L NEIL1 NEK4 NEK9 NEMF NEMP1 NEU3 NEUROD2 NF1 NFATC4 NFE2L1 NFKB1 NFKB2 NFKBIB NFKBIE NFRKB NHEJ1 NHERF2 NHLH2 NIBAN1 NID1 NIN NIPBL NIPSNAP3B NKAIN1 NLRP3 NLRX1 NME6 NOCT NOL11 NOL9 NOP16 NOS3 NOTCH1 NOX4 NPAS2 NPDC1 NPEPL1 NPHP4 NPR1 NPR3 NPRL2 NPTN NR2F2 NR2F6 NR3C1 NR4A3 NR6A1 NRBF2 NRG1 NRG2 NRGN NRN1 NRP1 NRXN1 NSF NSG1 NSG2 NSUN3 NT5E NT5M NTAQ1 NTSR2 NUDC NUDT1 NUDT11 NUDT3 NUP155 NUP214 NUP50 NUP62 NUP93 NVL NXPH3 NXPH4 OAS3 OAZ1 OBI1 ODF2 ODR4 OGFOD3 OGFRL1 OLFML2A OLIG2 OMD OMG OPA1 OPLAH OR10H3 OR12D2 ORC2 ORC3 ORMDL2 OSBP2 OSBPL2 OSBPL8 OSBPL9 OSER1 OSTM1 OTUB1 OVOL1 OXLD1 OXR1 OXSM P2RX5 P2RY1 P2RY14 P3H1 P3H4 P4HA1 P4HB PA2G4 PAAF1 PACC1 PACRG PAFAH2 PAICS PARD6A PARP1 PARP16 PARP3 PARP6 PAX3 PAX6 PBLD PBX1 PCDH12 PCDH8 PCDHA9 PCDHB12 PCDHB6 PCDHGC3 PCGF2 PCGF3 PCLAF PCMT1 PCYT1B PDCD1LG2 PDCD2 PDCD4 PDE1B PDE4D PDE5A PDE6B PDGFA PDGFB PDGFC PDGFRA PDHX PDIA2 PDIA4 PDIA5 PDK4 PDLIM2 PDLIM4 PDS5A PDSS2 PDXDC1 PDYN PDZD7 PDZK1IP1 PEBP1 PECR PELI1 PELO PEMT PENK PERP PES1 PEX11A PEX12 PEX14 PEX3 PEX5L PFDN5 PFKFB2 PFKFB4 PFKL PGAP1 PGAP6 PGD PGPEP1 PGRMC2 PHACTR1 PHF10 PHF20L1 PHF3 PHGDH PHKB PHLPP1 PHYH PI4K2A PI4KA PIAS4 PIBF1 PIEZO1 PIEZO2 PIGC PIGF PIGL PIGN PIK3CA PIK3IP1 PIK3R5 PIP4K2B PIR PITPNB PITRM1 PJA1 PKIA PKN1 PLA2G2A PLA2G3 PLA2G5 PLA2R1 PLAG1 PLAT PLCE1 PLD3 PLEKHA6 PLEKHF1 PLEKHG6 PLIN3 PLK2 PLP1 PLPP1 PLPPR2 PLS1 PLXNA2 PMP2 PMPCA PMPCB PNKP PNMA1 PNMA8A PNPLA2 PNPLA4 PNPLA6 POF1B POGK POGZ POLA2 POLD2 POLE2 POLQ POLR2G POLR3C POLR3D POLR3G PON2 POP5 PORCN POU3F1 PPA1 PPA2 PPARA PPAT PPBP PPCDC PPFIA2 PPFIA3 PPIP5K1 PPM1E PPM1H PPP1CB PPP1R10 PPP1R12A PPP1R12B PPP1R13B PPP1R15A PPP1R1A PPP1R2 PPP1R37 PPP1R8 PPP2R2A PPP2R3B PPP2R5B PPP3CA PPP4R2 PPP6C PPRC1 PPT2 PRAF2 PRCP PRDM10 PRDM4 PRDX1 PRDX3 PRDX4 PREP PRKAG1 PRKCA PRKCI PRKCZ PRKD2 PRKN PRMT1 PRMT7 PRNP PRORP PROS1 PROX1 PRPF3 PRPF4 PRR3 PRR36 PRR5 PRRC2B PRRG2 PRRX1 PRSS12 PRUNE1 PSAP PSAT1 PSD PSMA3 PSMA4 PSMB4 PSMB6 PSMC3IP PSMC6 PSMD11 PSMD13 PSMD7 PSMD8 PSME1 PSME3IP1 PSMF1 PSMG1 PSTPIP1 PTBP1 PTBP2 PTCD2 PTDSS1 PTGER3 PTGIR PTGS2 PTH1R PTOV1 PTP4A2 PTP4A3 PTPN12 PTPN2 PTPN7 PTPRG PTPRH PTPRO PTPRR PTPRT PTRH2 PTTG1 PURA PUS1 PVR PXMP2 R3HCC1L RAB11A RAB11B RAB11FIP1 RAB11FIP5 RAB14 RAB21 RAB23 RAB27A RAB31 RAB33A RAB5A RABGGTB RABIF RAD51 RAD51B RAD9A RAE1 RAF1 RANBP1 RANBP2 RANBP6 RAP1GAP RAPGEF2 RAPGEF3 RAPGEF4 RARA RARB RASA3 RASGRP3 RASL10A RASSF1 RASSF8 RB1CC1 RBBP4 RBFA RBKS RBM10 RBM14 RBM15 RBM15B RBM22 RBM25 RBM3 RBM41 RBMS2 RCAN2 RCC1L RCN1 RCOR1 RCOR3 RDH11 RDH5 RECQL5 REEP4 RERGL RETSAT REV3L RFK RFX3 RFX5 RGP1 RGS13 RGS17 RGS19 RGS6 RGS9 RHBDL1 RHEB RHOA RIMS3 RIN3 RING1 RIOK3 RIPK1 RIPOR2 RIT1 RNASEH2A RND1 RNF11 RNF122 RNF126 RNF130 RNF144A RNF2 RNF220 RNF41 RNF43 RNF8 RNMT ROBO4 ROCK1 ROCK2 RPA1 RPA3 RPAP3 RPE RPH3AL RPL11 RPL13A RPL14 RPL18 RPL19 RPL26L1 RPL27 RPL30 RPL31 RPL32 RPL35A RPL37 RPL39L RPL6 RPLP0 RPLP1 RPP14 RPP30 RPP38 RPP40 RPS12 RPS14 RPS15A RPS16 RPS2 RPS23 RPS24 RPS27A RPS27L RPS29 RPS3 RPS4X RPS5 RPS6KA2 RRAGA RRAGD RRAS RRBP1 RRM1 RRP1B RRP8 RRS1 RSAD1 RSU1 RTN2 RTP4 RUFY1 RUNDC3A RUNX1T1 RUVBL1 RWDD1 RWDD2B RXRB RYBP RYR2 S100A10 S100A11 S100A6 S1PR5 SACM1L SACS SAMD4B SAP30BP SARAF SATB1 SAYSD1 SBNO1 SCAF11 SCAMP2 SCAMP3 SCAMP4 SCARB1 SCD SCFD1 SCG3 SCML1 SCN2B SCN3B SCN8A SCNM1 SCNN1A SCP2 SCRIB SCRN1 SCYL2 SDAD1 SDC4 SDCBP SDF2L1 SDHD SDR39U1 SEC13 SEC14L5 SEC22A SEC23A SEC23IP SEC24A SEC61A1 SECTM1 SEH1L SELL SEMA3B SEMA4D SEMA4F SEMA6A SENP3 SERBP1 SERGEF SERINC1 SERPINA1 SERPINB13 SERPINB6 SERPINB7 SERPINF1 SERPINI1 SERTAD2 SESN1 SET SETD4 SETDB1 SF3A1 SF3B1 SF3B2 SFMBT1 SFPQ SGCA SGF29 SH2B1 SH2B3 SH2D3A SH3BGR SH3BP5 SH3PXD2A SHARPIN SHC1 SHCBP1 SHMT1 SHOC2 SHTN1 SIAH1 SIGLEC1 SIGMAR1 SIPA1L1 SIPA1L3 SIRT6 SIVA1 SKIC2 SKIC8 SKP1 SKP2 SLC12A6 SLC12A7 SLC12A9 SLC14A1 SLC14A2 SLC15A3 SLC1A4 SLC1A6 SLC20A1 SLC25A15 SLC25A16 SLC25A24 SLC25A37 SLC27A5 SLC27A6 SLC29A1 SLC2A11 SLC34A2 SLC35C1 SLC38A12 SLC38A2 SLC38A6 SLC39A1 SLC39A6 SLC41A3 SLC46A3 SLC48A1 SLC4A3 SLC50A1 SLC52A1 SLC6A1 SLC6A12 SLC6A14 SLC75A1 SLC8A2 SLC9A2 SLC9A5 SLCO1C1 SLIRP SLIT3 SLITRK2 SMAD5 SMARCA4 SMIM7 SMOX SMS SMUG1 SMYD2 SNAI1 SNAI2 SNAP23 SNAP29 SNCB SNRNP40 SNRPA SNRPA1 SNRPC SNRPD1 SNRPD3 SNRPF SNRPG SNTB2 SNUPN SNX17 SOAT1 SOCS2 SOD2 SON SORBS3 SORCS3 SORD SOS1 SOSTDC1 SOX15 SOX2 SOX3 SP140L SP4 SPA17 SPATA2 SPATA7 SPATS2L SPCS1 SPDL1 SPG11 SPIDR SPINK5 SPINT1 SPOCK1 SPOCK3 SPR SPRY4 SPRYD7 SPSB1 SPTB SPTBN4 SPX SQOR SRD5A1 SREBF1 SREK1 SRP54 SRP72 SRPK3 SRR SRSF5 SRSF6 SRSF7 SS18L1 SSB SSBP2 SSX7 ST14 ST18 ST3GAL2 ST6GALNAC2 ST8SIA4 STAB1 STAP1 STAP2 STEAP1 STEEP1 STIL STK17B STK24 STMN1 STMN2 STRN STX3 STX4 STX6 STX8 STXBP3 STXBP5L STYK1 SUCO SUPT16H SUPT3H SUSD4 SUV39H1 SV2A SVEP1 SWAP70 SYK SYMPK SYN1 SYNDIG1 SYNE1 SYNE2 SYNJ1 SYNPO SYNRG SYP SYT13 SYT17 TAB2 TACC1 TACC3 TAF10 TAF13 TAF1A TAF1C TAF1D TAF2 TAF4 TAF6L TAF7 TANK TAOK2 TARS1 TAS2R16 TATDN2 TAX1BP1 TAX1BP3 TBC1D13 TBC1D17 TBC1D2B TBC1D4 TBC1D8B TBCB TBCC TBKBP1 TBL3 TBP TBR1 TBX1 TBX6 TBXA2R TCERG1 TCF7L2 TCIRG1 TCN1 TDG TDP1 TDP2 TDRKH TEAD4 TECR TEK TEP1 TERF2 TERF2IP TERT TET3 TEX14 TF TFAP2A TFIP11 TFPT TGFA TGFB3 TGM2 THAP1 THAP10 THAP12 THAP4 THBD THBS3 THEMIS2 THNSL1 THOC2 THOC6 THSD7A THUMPD1 THUMPD2 TIE1 TIGAR TIMM13 TIMM44 TIMM50 TIMM9 TIMP4 TINF2 TJAP1 TLN1 TLN2 TLR8 TM4SF5 TM6SF1 TM9SF2 TMA16 TMCC1 TMED1 TMED9 TMEFF1 TMEM109 TMEM14A TMEM14B TMEM151B TMEM158 TMEM160 TMEM165 TMEM168 TMEM176A TMEM268 TMEM40 TMEM50A TMEM53 TMEM59L TMEM70 TMEM74B TMEM87A TMEM97 TMX1 TNC TNFRSF10D TNFRSF14 TNFRSF21 TNFSF14 TNFSF15 TNIP1 TNMD TNNI3K TNRC6B TNS4 TNXB TOLLIP TOM1 TOM1L2 TOMM20 TOMM34 TOP1 TOP2A TOP3B TOPBP1 TP53BP2 TPM1 TPMT TPSAB1 TPX2 TRA2B TRAPPC14 TRAPPC2 TRAPPC4 TRAPPC9 TRIAP1 TRIM13 TRIM15 TRIM2 TRIM21 TRIM3 TRIM44 TRIM62 TRIP10 TRMT2A TRO TRPC6 TRPV2 TSC1 TSC22D2 TSEN34 TSNAX TSPAN2 TSPAN31 TSPAN4 TSPAN8 TSPO TSPYL2 TSPYL4 TSPYL5 TSR1 TST TTC19 TTLL5 TUBB TUBB4A TUBB4B TUBG1 TUG1 TUSC2 TUT1 TXLNA TXNL4A TYRO3 U2AF2 UAP1 UBA1 UBE2D2 UBE2E1 UBE2G1 UBE2I UBE2M UBE2Q1 UBE2S UBE2W UBIAD1 UBL4A UBL5 UBN1 UBR7 UBXN4 UBXN6 UCHL3 UCN UFM1 UGCG ULK1 UNC5B UNG UPF3B UQCR10 UQCRC1 UQCRFS1 URM1 USB1 USP18 USP21 USP22 USP48 USP6NL USP7 UTP18 UTP20 UTP3 VAC14 VAMP7 VAPB VAV3 VBP1 VCL VCP VCPIP1 VLDLR VNN1 VNN2 VPS13B VPS26A VPS35 VPS37B VPS37C VPS53 VPS72 VPS8 VPS9D1 VRK1 VSIG10 VTN WAC WAPL WASF3 WBP11 WBP1L WDHD1 WDR37 WDR44 WDR45 WDR47 WDR59 WDR6 WDR7 WDR73 WDR74 WDR82 WEE1 WFS1 WHR1 WIF1 WNT5B WNT6 WRN WSB1 WWP2 XDH XPNPEP2 XPO1 XPO6 YBX1 YEATS4 YIF1A YIPF1 YIPF3 YIPF6 YPEL1 YRDC YTHDF2 YY1 ZBP1 ZBTB14 ZBTB17 ZBTB18 ZBTB22 ZBTB33 ZBTB35 ZBTB43 ZBTB48 ZBTB6 ZC3H13 ZC3H7B ZCCHC2 ZCWPW1 ZDHHC11 ZDHHC24 ZDHHC3 ZER1 ZFAND1 ZFAND3 ZFAND6 ZFHX3 ZFP36 ZFR2 ZFYVE9 ZHX2 ZKSCAN5 ZMIZ1 ZMIZ2 ZMPSTE24 ZMYM2 ZMYM5 ZMYND10 ZMYND8 ZNF112 ZNF132 ZNF140 ZNF146 ZNF154 ZNF175 ZNF180 ZNF195 ZNF212 ZNF225 ZNF232 ZNF234 ZNF235 ZNF239 ZNF254 ZNF276 ZNF280D ZNF304 ZNF318 ZNF32 ZNF329 ZNF335 ZNF350 ZNF391 ZNF428 ZNF430 ZNF440 ZNF442 ZNF451 ZNF467 ZNF510 ZNF512B ZNF532 ZNF557 ZNF609 ZNF638 ZNF667 ZNF669 ZNF672 ZNF675 ZNF696 ZNF750 ZNF771 ZNF79 ZNF839 ZNHIT1 ZPR1 ZSCAN9 ZSWIM1 ZWILCH ZZZ3
